Paper: PMC8812561
Source: Rummagene, which extracts columns of genes from supplementary tables. Genes are given as human symbols even where the study used another organism, and not in the table's order.

Column: pnas.2110428119.sd11.xlsx-Sheet1-The_overlapping_genes_of_LCDR_KD_RNA-seq_hnRNP_K_KD_RNA-seq_hnRNP_K_RIP-seq_and_eCLIP-seq
Genes (373): CALCOCO1, TMOD3, PRR13, SLC25A44, WASL, CPNE7, PIP4K2C, CDC25B, SFXN3, MROH1, NHSL3, ZNF664, CAPZB, SLC31A1, CELF1, RAB11B, ANXA2, SAE1, MRPL20, MOV10, SLC25A35, ARAP3, MEF2D, BAZ2A, LAPTM5, STRBP, SMYD5, THEM4, LAMA5, API5, TNFRSF1A, UBE2H, RAI1, DMPK, OSBPL5, AMH, YLPM1, HAPSTR1, BAIAP2L1, ADAMTSL4, ISG20L2, ABHD4, GRPEL2, VPS37B, PGGHG, PCGF3, BHLHE40, PROSER3, CDK16, NUMBL, COPA, FKBP4, PDCD6, MAPRE3, TCEA2, FOXM1, RGS14, SPEG, MLF2, ENO3, TSPYL4, HMG20B, CIC, MEX3A, FAR1, TSKU, RIPOR1, IGSF8, CREG1, SSH2, ZBTB44, RAB10, NDUFB9, TRIM62, PAFAH1B2, RHBDF1, MAPRE2, ZFP36L1, TGM2, POFUT2, EHD2, TBC1D10B, MFSD12, CD164, GOLGA3, ZCCHC24, HMGA1, IDS, TPD52L2, ATF7, KDM2A, SLC38A7, PPT2, EFNA3, ZNF76, ETV5, MZF1, SLC25A23, NAA80, MDK, SNCG, ATG4B, MSN, SMAD3, BCL2L1, STRN4, SBNO2, EXOC3, SIX5, UBE2D3, TPGS2, ATP11A, CAPN15, SLC48A1, SEC31A, KDM6B, NACC1, KCTD7, APC2, HGH1, USP21, MCCC2, MARVELD1, CSK, NFIA, TSPAN4, MFGE8, KANK2, CSRP1, DBT, C6orf62, CELSR2, SH3BGRL3, GTPBP6, ZBTB7A, SPIN4, G6PC3, ZBTB7B, WIZ, IRF2, GGA1, PRKACA, PLBD2, JUP, CHERP, TLK1, RUSF1, AMN, TCF25, NRSN2, CTSD, CCNY, SUPT3H, SF3A1, ATF7-NPFF, HPCAL1, TRIM25, ABCA7, SETD1A, LRRC8C, ALG3, CYB5R3, ANO7, PML, IQSEC1, CDC42EP1, PEX19, EIF5A, EGR1, FBXL19, PLAGL2, SIGMAR1, CENPA, LRRC41, PCED1A, ATP5IF1, CARM1, BMP1, SF3B4, MTR, SLC35H1, STING1, WBP2, RBM38, OXA1L, NLGN2, GSTM4, VPS52, PTPN23, TAPBP, ARHGAP33, TSPAN14, TBC1D31, NOL4L, SMARCD1, SREBF2, MKNK2, SCD, CCDC69, APEX2, MUC1, PKP3, ZCCHC3, DPF2, SPACA6, NPEPPS, TAGLN2, ETV4, ENOSF1, PYGO2, ZSWIM4, ANP32A, VEGFA, CSNK1A1, TRAM2, STK40, SLC2A4RG, TPM4, DMTN, SMTN, PRAF2, BCL3, TRAF3, NHERF1, FBXO17, CLK3, EMC10, TMEM201, SAMD1, ZC3H12A, SCAMP4, ZNF589, ZCCHC7, ELF4, PRSS16, ZNRF1, ARHGDIB, SLC7A5, PA2G4, UBQLN4, PTBP3, RAD54L, ZNF358, MAP2K2, NR6A1, FBRSL1, STXBP1, STK35, CEP170B, CDKN1A, KANSL1, RHBDD2, EIF4EBP2, MPZL1, LARP1, RNF41, MICAL3, AVL9, ACTMAP, DVL3, LAS1L, ANO8, FOXP4, CNN2, PPP1R9B, ABCD1, PIAS3, CSF1, TMEM214, SREBF1, ATP2B4, DNHD1, MED15, ZSCAN5A, RTL8A, ZMIZ1, TXN2, SLC22A5, SCAF1, HGSNAT, MBD6, ZNF800, LSM12, LEPROT, CTDSPL, DIAPH1, NPRL3, PABPC1L, FOXRED2, FOXJ2, TP53, NOC4L, GORASP2, MGRN1, RAP2C, PTMS, NLE1, NOP58, U2AF2, MSMO1, COA4, PXN, TMEM165, TGOLN2, DCAF6, SELENON, MCFD2, NFIX, MDC1, FXYD5, R3HDM4, FURIN, TET3, PIP5K1C, SLC35A4, TOR4A, DAZAP2, CBX7, FBRS, CAMK2G, SLC9A1, SRCAP, TRIM14, PILRA, RBM10, ECD, RBPMS2, NCBP3, MACROH2A1, HOXB9, TMEM127, AGO1, RNF38, VAMP2, TMEM63B, CDC42BPB, KPNA4, RAP1B, EDC3, EEIG1, GAS6, LRP8, B4GALNT1, TMEM74B, IL17RA, NCKAP5L, FN3K, RNF26, MIDN, ATXN1L, SRPRA, APBB3, ABHD14B, HOXB3, NLN, ICAM5, HOXC6, RPRD1B, CALM3, B9D1, CMIP, PLPPR2, PRXL2B, OBSCN, VCL, CALR, ATP8B3, SYVN1, TMEM184B, CHAMP1, MAP1B, TP53INP2, NDRG2
